Paper: PMC12721022
Gene lists read by software from the paper's tables and supplementary files (Rummagene). Names were converted to human gene symbols, whatever the organism studied; row order is not kept.

Column: NIHMS2120915-supplement-5.pdf-2-MRPs
Genes (25): MRPL13 MRPL14 MRPL15 MRPL16 MRPL17 MRPL19 MRPL2 MRPL21 MRPL22 MRPL23 MRPL24 MRPL27 MRPL28 MRPL3 MRPL30 MRPL32 MRPL33 MRPL34 MRPL35 MRPL36 MRPL38 MRPL4 MRPL47 MRPL55 MRPL9

Column: NIHMS2120915-supplement-5.pdf-3-mL40
Genes (27): AURKAIP1 CHCHD1 DAP3 MRPL41 MRPL43 MRPL44 MRPL46 MRPL49 MRPL50 MRPS10 MRPS11 MRPS12 MRPS14 MRPS15 MRPS16 MRPS17 MRPS18C MRPS2 MRPS21 MRPS23 MRPS26 MRPS33 MRPS35 MRPS5 MRPS6 MRPS7 MRPS9

Column: NIHMS2120915-supplement-6.xlsx-Figure_2I-MRP; NIHMS2120915-supplement-6.xlsx-Figure_S2D-MRP
Genes (37): AURKAIP1 CHCHD1 DAP3 MRPL13 MRPL15 MRPL17 MRPL21 MRPL22 MRPL23 MRPL27 MRPL3 MRPL32 MRPL33 MRPL35 MRPL36 MRPL38 MRPL4 MRPL40 MRPL41 MRPL43 MRPL49 MRPL50 MRPL53 MRPL54 MRPL55 MRPS10 MRPS11 MRPS15 MRPS16 MRPS17 MRPS2 MRPS23 MRPS26 MRPS33 MRPS35 MRPS5 MRPS7
